Gene lists read by software from the paper's tables and supplementary files (Rummagene). Names were converted to human gene symbols, whatever the organism studied; row order is not kept.

Genes (16): CAPZA1 MYL6 DOCK8 VIM ACTB ARPC2 MYO1G CRP ACTN1 H2BC11 CTSG FGA CDC42 TMOD3 S100A8 FLOT2
Column: 41598_2018_Article_30753.nxml--Gene_name
Caption: total of 20 septin 7 interacting proteins could be detected in this experiment (Table **1**)  Interacting proteins of septin 7 in PBL of healthy controlsARPC2LOC100053378CDC42CAPZA1MYL6ACTBSEP6HIST1H2BJVIMFGACRPACTN1SEP7DOCK8MYO1GFLOT2S100A8TMOD3CTSGSEP2

Paper: PMC6098150
